Paper: PMC9819064
Gene lists read by software from the paper's tables and supplementary files (Rummagene). Names were converted to human gene symbols, whatever the organism studied; row order is not kept.

Column: ijerph-20-00455.nxml--Variant; ijerph-20-00455.nxml--Variants
Caption: the soil in comparison with both the control and the traditional NPK fertilization variant (**Table 6**)  Effect of ash from biomass combustion on the content of trace elements in soil (mean ± SE)ControlNPKD1D2D3D4D5D6
Genes (5): ACKR2, DIO2, DIO3, MAB21L3, TAC1
